Source: Rummagene, which extracts columns of genes from supplementary tables. Genes are given as human symbols even where the study used another organism, and not in the table's order.

Genes (5): TBP, NKX2-1, ATN1, JPH3, HTT
Column: MDS-36-729-s002.docx-0-Gene
Caption: The proband of the family was tested for an in‐house dystonia gene panel (Table **S1**)  Appendix S1 Supporting Information  Click here for additional data file

Paper: PMC8049080
